Paper: PMC4008663 (part 1 of 2)
Source: Rummagene, which extracts columns of genes from supplementary tables. Genes are given as human symbols even where the study used another organism, and not in the table's order.

Column: NIHMS527372-supplement-table_1a.xlsx-S1A__GeLC-Gene_Name
Caption: confirmed by presence of podocin in fraction C but not in B (figure 2C; **supplemental table 1**)
Genes (1347): A2M AAMDC ABCB1 ABCD4 ABHD14B ABHD17B ABI1 ABRACL ACAT2 ACE ACE2 ACLY ACO1 ACP1 ACP2 ACP3 ACSL4 ACTC1 ACTG1 ACTN1 ACTN4 ACTR1A ACTR2 ACTR3 ACY1 ACY3 ADAM10 ADAM9 ADGRF1 ADH1A ADH5 ADH6 ADI1 ADIRF ADPRS ADSS2 AHCY AHCYL1 AHNAK AIDA AIF1L AK1 AKR1A1 AKR1B1 AKR1C1 AKR1C3 AKR7A2 AKR7A3 ALAD ALB ALDH1A1 ALDH1L1 ALDH3B1 ALDH7A1 ALDH8A1 ALDH9A1 ALDOA ALDOB ALDOC ALOX12B ALOX15B ALPI ALPL AMBP ANGPTL2 ANO6 ANPEP ANXA1 ANXA11 ANXA13 ANXA2 ANXA3 ANXA4 ANXA5 ANXA6 ANXA7 ANXA9 AOX1 AP1B1 AP1G1 AP1M2 AP1S1 AP2A1 AP2A2 AP2B1 AP2M1 AP2S1 APCS APEH APOD APOE APPL2 APRT AQP1 AQP2 AQP7 ARF3 ARF4 ARF5 ARF6 ARG1 ARHGAP1 ARHGAP18 ARHGDIA ARHGDIB ARHGEF10L ARL13B ARL15 ARL16 ARL2 ARL3 ARL6 ARL8A ARL8B ARMC9 ARPC1A ARPC1B ARPC2 ARPC3 ARPC4 ARPC5 ARPC5L ARRDC1 ARSF ASAH1 ASL ASPDH ASRGL1 ASS1 ATIC ATOX1 ATP12A ATP1A1 ATP1B1 ATP6AP1 ATP6AP2 ATP6V0A1 ATP6V0A4 ATP6V0C ATP6V0D1 ATP6V0D2 ATP6V1A ATP6V1B1 ATP6V1B2 ATP6V1C1 ATP6V1C2 ATP6V1D ATP6V1E1 ATP6V1F ATP6V1G1 ATP6V1G3 ATP6V1H ATP8B1 ATRN ATXN10 AZGP1 B2M B9D1 B9D2 BAG5 BAIAP2 BAIAP2L1 BANF1 BASP1 BAX BBOX1 BCAM BCR BDH2 BHMT BHMT2 BKGD BLMH BLVRA BLVRB BPNT1 BROX BSG BST1 BZW1 C11orf52 C1orf116 C3 C4A C9 CA2 CA4 CAB39 CAB39L CACNA2D1 CACYBP CALB1 CALM1 CAND1 CAP1 CAPG CAPN1 CAPN2 CAPN5 CAPN6 CAPN7 CAPNS1 CAPS CAPZA1 CAPZA2 CAPZB CASP14 CAT CBR1 CC2D1A CC2D1B CCM2 CCNY CCT2 CCT4 CCT7 CCT8 CD151 CD177 CD2AP CD47 CD55 CD59 CD63 CD81 CD82 CD9 CDC37 CDC42 CDC42BPB CDC42SE2 CDC50B CDHR5 CEACAM1 CEL CEMIP2 CEP104 CFAP20 CFL1 CFL2 CHMP1A CHMP1B CHMP2A CHMP2B CHMP4A CHMP4B CHMP4C CHMP5 CHMP6 CIB1 CILK1 CKB CLDN1 CLDN10 CLDN14 CLDN19 CLDN3 CLDN4 CLDN5 CLDN7 CLDN8 CLIC1 CLIC3 CLIC4 CLIC6 CLRN3 CLTC CLTRN CLU CMBL CMPK1 CNDP2 CNN3 CNP COASY COL15A1 COL6A1 COMT COPZ1 CORO1B COTL1 CPM CPNE1 CPNE2 CPNE3 CPNE5 CPNE8 CPPED1 CPQ CPVL CR1 CRABP1 CRABP2 CRIP2 CRK CRKL CRYAB CRYL1 CRYM CRYZ CSNK1A1 CSNK1G1 CSPP1 CSRP1 CSTA CSTB CTDSP1 CTDSPL CTSA CTSB CTSC CTSD CTSH CTTN CUBN CUL3 CUTA CYB561 CYB5A CYBRD1 CYFIP1 CYFIP2 CYRIB CYS1 CYSRT1 CYSTM1 DAB2 DBI DBNL DCD DCDC2 DCPH1 DCTD DCTN2 DCXR DDAH1 DDAH2 DDB1 DDC DDT DDX3X DEFA1 DENND2D DENR DHRS11 DIAPH1 DIP2B DIP2C DNAJA1 DNAJA2 DNAJB1 DNAJB6 DNAJC5 DNASE1L1 DNM2 DNPH1 DOP1B DPEP1 DPP3 DPP4 DPP6 DPT DPYS DSC1 DSG1 DSP DSTN DUSP23 DUSP3 DYNC1H1 DYNC1I2 DYNLL1 DYNLL2 DYNLT1 DYNLT3 DYRK2 ECHDC1 EDF1 EEF1A1 EEF1E1 EEF1G EEF2 EFHD1 EFHD2 EFR3A EGF EHD1 EHD4 EIF1 EIF1AX EIF4A1 EIF4A2 EIF4H EIF5A EIF6 ELOB ELOC EML2 ENO1 ENOPH1 ENPEP ENPP3 ENPP6 ENTPD8 EPHX2 EPN1 EPS8 EPS8L1 EPS8L2 ESD EVPL EXOC2 EXOC4 EXOC5 EXOC7 EXOC8 EZR FABP1 FABP3 FABP5 FAH FAM151A FAM168A FAM168B FAM177A1 FASN FBP1 FBXO17 FCGBP FDPS FERMT1 FERMT2 FGA FHIT FIS1 FKBP1A FLG2 FLNB FLOT1 FLOT2 FLVCR2 FN1 FN3K FN3KRP FNBP1L FOLH1 FOLR1 FRK FTCD FTH1 FTL FXYD2 G6PD GABARAP GALC GALE GALK1 GALM GALNS GAMT GAPDH GART GCA GCHFR GCLC GDA GDI1 GDI2 GET3 GFPT1 GFUS GGACT GGCT GGH GGT1 GIPC1 GIPC2 GK GLB1 GLIPR2 GLO1 GLOD4 GLRX GLRX3 GLTP GM2A GMDS GMFB GMPPB GMPR2 GNA11 GNA13 GNA14 GNAI1 GNAI2 GNAI3 GNAQ GNAS GNAZ GNB1 GNB2 GNB4 GNG12 GNG5 GNG7 GNPDA1 GNPNAT1 GOLGA7 GOT1 GPD1 GPD1L GPI GPM6A GPNMB GPRC5A GPRC5B GPRC5C GPT GPX1 GPX4 GRB14 GRB2 GRHPR GRTP1 GSK3A GSK3B GSN GSR GSS GSTA1 GSTM1 GSTM2 GSTM3 GSTO1 GSTP1 GSTT1 GUCD1 GUSB H4C1 HAAO HAGH HBA1 HBB HDAC11 HDDC2 HDHD2 HEBP1 HEBP2 HGD HGS HIBCH HINT1 HINT3 HLA-A HLA-DMA HLA-DMB HLA-DRA HLA-DRB1 HNMT HOMER1 HP HPCAL1 HPD HPGD HPN HPRT1 HRAS HRNR HSP90AA1 HSP90AB1 HSPA12A HSPA1A HSPA2 HSPA4 HSPA5 HSPA8 HSPB1 HTATIP2 HYI IAH1 IDH1 IDNK IFT172 IFT20 IFT25 IFT27 IFT38 IFT52 IFT70A IFT74 IFT80 IL18 IL1RN IMPA1 IMPA2 INPP5A IQGAP1 IQGAP2 ISOC1 ITCH ITGA3 ITGAV ITGB1 ITGB1BP1 ITGB3 ITIH4 ITM2B ITPA JCHAIN JOSD2 JUP KALRN KCTD12 KHK KIAA1549 KIF12 KIF21A KIF3A KIF3B KIF5B KIFAP3 KLC4 KLHL20 KLK3 KNG1 KPLCE KPNB1 KPRP KRAS KRIT1 KRT1 KRT10 KRT13 KRT14 KRT16 KRT17 KRT18 KRT2 KRT27 KRT3 KRT31 KRT33B KRT34 KRT36 KRT4 KRT5 KRT6A KRT6B KRT71 KRT73 KRT77 KRT78 KRT8 KRT80 KRT84 KRT85 KRT86 KRT9 LAMP1 LAMP2 LAMTOR1 LAMTOR2 LAMTOR3 LAMTOR4 LANCL1 LANCL2 LAP3 LASP1 LCP1 LDHA LDHB LGALS1 LGALS2 LGALS3 LGALS3BP LGALS4 LGALS8 LHPP LIN7C LITAF LMAN2 LRATD2 LRP2 LRRC47 LRRC57 LTA4H LTF LXN LYN LYPLA1 LYPLA2 LYPLAL1 LYZ MAN1A1 MAP2K1 MAP2K2 MAPK1 MARCKS MASP2 MAT2B MBLAC2 MCTS1 MDH1 MDP1 MEAK7 MELTF MEMO1 MFGE8 MFSD12 MGA MGAM MGLL MGST1 MIEN1 MIF MINDY1 MINK1 MIOX MITD1 MME MOB1B MOCS2 MPST MRAS MSN MSRA MTAP MTHFD1 MTPN MUC1 MUC13 MUC5B MUC6 MVB12A MVB12B MVP MXRA8 MYH10 MYH9 MYL12A MYL6 MYO1B MYO1C MYO1D MYO1E MYO5B MYO6 MYOF NAAA NAALAD2 NAGK NAGLU NAMPT NANS NAPA NAPG NAPRT NAPSA NAXD NAXE NBEAL2 NCCRP1 NCKAP1 NCS1 NCSTN NDRG1 NEDD4L NEDD8 NF2 NHERF1 NHERF2 NHLRC2 NIBAN2 NIT1 NIT2 NME1 NME2 NPEPPS NQO1 NQO2 NRAS NSF NT5C NT5E NTPCR NUBP2 NUDT16 NUDT16L1 NUDT2 NUDT3 NUDT5 NUTF2 OARD1 OLA1 OR10Z1 OSBP OSTF1 OTUB1 OXSR1 P2RX4 PACSIN2 PACSIN3 PAFAH1B1 PAFAH1B2 PAFAH1B3 PAH PAK4 PALS1 PARD6B PARK7 PARVA PATJ PBLD PCBD1 PCBD2 PCBP1 PCK1 PCMT1 PCNX4 PCTP PCYOX1 PDCD10 PDCD6 PDCD6IP PDE6D PDE8A PDXK PDZK1 PDZK1IP1 PEA15 PEBP1 PEF1 PELI2 PEPD PFDN2 PFDN5 PFKL PFN1 PFN2 PGAM1 PGAP6 PGD PGK1 PGLS PGM1 PGM2 PGM3 PHGDH PHLDA3 PHPT1 PI4KA PICALM PIGR PIN1 PIN4 PIP PIP4K2C PITPNA PITPNB PKD1 PKD2 PKHD1 PKLR PKM PKN2 PLAU PLCB3 PLCD1 PLCG2 PLEKHA1 PLEKHB2 PLLP PLPBP PLPP1 PLS1 PLS3 PLSCR1 PLSCR3 PLSCR4 PMM2 PMVK PNP PNPO PODXL PPA1 PPCS PPIA PPIB PPIH PPIL1 PPIL3 PPL PPP1CA PPP1CB PPP1R7 PPP2R1A PPP2R2A PRCP PRDX1 PRDX2 PRDX5 PRDX6 PREP PRKACA PRKAG1 PRKAR1A PRKAR2A PRKCA PRKCD PRKCI PRKCZ PROCR PROM1 PROM2 PROZ PRPS2 PRSS8 PRXL2B PSAP PSAT1 PSCA PSEN1 PSMA1 PSMA2 PSMA3 PSMA4 PSMA5 PSMA6 PSMA7 PSMB1 PSMB2 PSMB3 PSMB4 PSMB5 PSMB6 PSMB7 PSMB8 PSMC3 PSMC6 PSMD10 PSMD14 PSMD3 PSME1 PSME2 PTER PTGES3 PTGR1 PTGR2 PTP4A1 PTP4A2 PTPA PTPN11 PTPN13 PTPN23 PTPN6 PTPRJ PTPRO PTRHD1 PUDP PVALB PYGB QDPR QPRT RAB10 RAB11A RAB11B RAB11FIP1 RAB11FIP5 RAB12 RAB13 RAB14 RAB17 RAB18 RAB19 RAB1A RAB1B RAB20 RAB21 RAB22A RAB23 RAB24 RAB25 RAB27A RAB27B RAB29 RAB2A RAB32 RAB34 RAB35 RAB3B RAB3D RAB43 RAB5A RAB5B RAB5C RAB6A RAB7A RAB8A RAB8B RAB9A RAC1 RAD23B RALA RALB RAN RAP1A RAP1B RAP2A RAP2B RAP2C RAPGEF3 RASA2 RBBP9 RBP5 RDX RENBP RETN RGN RHCG RHEB RHOA RHOB RHOC RHOD RHOF RHOG RHOQ RHPN2 RIDA RILPL2 RIPOR1 RMC1 RNASE2 RNH1 RNPEP RP2 RPIA RPL11 RPL12 RPL30 RPLP2 RPS13 RPS27A RPS3 RPS7 RRAS RRAS2 RSF1 RSPRY1 RSU1 RTRAF RUVBL2 S100A10 S100A11 S100A13 S100A14 S100A16 S100A2 S100A4 S100A6 S100A8 S100A9 S100P SAMM50 SAR1A SAT2 SBDS SCARB2 SCIN SCRN1 SCRN2 SDCBP SDCBP2 SDSL SELENBP1 SEMG1 SEMG2 SERINC1 SERINC3 SERPINA1 SERPINA3 SERPINA5 SERPINB1 SERPINB12 SERPINB6 SERPING1 SFN SH2D4A SH3BGRL SH3BGRL2 SH3BGRL3 SH3BP4 SH3GL1 SH3GL2 SH3KBP1 SHANK2 SHISA4 SHMT1 SI SIAE SKP1 SLC12A1 SLC12A3 SLC13A2 SLC13A3 SLC15A2 SLC16A4 SLC17A3 SLC17A5 SLC1A1 SLC22A12 SLC22A13 SLC22A2 SLC22A4 SLC22A6 SLC22A8 SLC23A1 SLC26A4 SLC27A2 SLC28A1 SLC2A2 SLC2A5 SLC31A1 SLC35F6 SLC36A2 SLC3A1 SLC3A2 SLC44A2 SLC44A4 SLC47A1 SLC4A4 SLC5A1 SLC5A10 SLC5A11 SLC5A12 SLC5A2 SLC5A8 SLC6A19 SLCO4C1 SLK SMAD9 SMIM24 SMO SMPDL3B SMS SNAP23 SNCG SND1 SNF8 SNRPD3 SNX12 SNX17 SNX18 SNX3 SNX5 SNX9 SOD1 SOD3 SORD SPAST SPINT1 SPR SPRR2A SRC SRI SRP14 ST13 STAM STAM2 STAMBP STAP1 STATH STEAP4 STK10 STK11 STK24 STK25 STK26 STK3 STK39 STOM STRADB STRAP STUB1 STUM STX11 STX2 STX3 STX7 STXBP1 STXBP2 STXBP4 SUCNR1 SULT1A1 SULT1C2 SUMO2 SUSD2 SVIP SYK SYNGR2 SYT7 SYTL4 TAGLN2 TAOK1 TAOK3 TATDN1 TBC1D10A TBCA TC2N TCP1 TFG TGM4 THAP4 THBS1 THY1 TKFC TKT TM7SF3 TMBIM1 TMEM192 TMEM222 TMEM256 TMEM47 TMEM67 TMPRSS2 TOGARAM1 TOLLIP TOM1 TOM1L1 TOM1L2 TP53I3 TPI1 TPM3 TPMT TPP1 TPPP3 TPT1 TRAPPC2 TRAPPC2L TREH TRIM47 TRIP10 TRMT112 TRPV5 TSG101 TSN TSPAN1 TSPAN3 TSPAN4 TSPAN6 TSPAN8 TSTD1 TTC7B TTLL12 TTN TUBA1B TUBA1C TUBA4A TUBB TUBB2A TUBB4B TWF1 TWF2 TXN TXNDC17 TXNL1 TXNRD1 UBA1 UBE2D3 UBE2K UBE2L3 UBE2M UBE2N UBE2V1 UBE2V2 UBL3 UBTD1 UBTD2 UBXN1 UBXN6 UCHL1 UCHL3 UEVLD UFC1 UFM1 UGDH UGP2 ULK3 UMOD UNC5CL UPK1A UPK1B UPK2 UPK3A UPK3BL1 UROD USP46 USP5 USP8 VAMP3 VAMP7 VAMP8 VASN VAT1 VAV3 VBP1 VCL VCP VDAC1 VDAC2 VIL1 VMO1 VNN1 VPS25 VPS26A VPS28 VPS29 VPS35 VPS36 VPS37B VPS37C VPS37D VPS4A VPS4B VPS9D1 VTA1 VTCN1 VTI1B VTN WASF2 WASL WBP2 WDR1 WDR48 XPNPEP1 XPNPEP2 YES1 YKT6 YWHAB YWHAE YWHAG YWHAH YWHAQ YWHAZ YY1AP1 ZDHHC1 ZFYVE19

Column: NIHMS527372-supplement-table_1b.xlsx-S1B_Sucrose-B_Label_Free-Gene_Name
Genes (1895): A2M A2ML1 AAMDC AARS1 ABCB1 ABCC4 ABCE1 ABHD14B ABHD17B ABHD17C ABHD8 ABI1 ABR ABRACL ACAT2 ACE ACE2 ACLY ACO1 ACOT1 ACP1 ACP2 ACP3 ACSL4 ACTC1 ACTG1 ACTN1 ACTN4 ACTR1A ACTR2 ACTR3 ACY1 ACY3 ACYP1 ACYP2 ADAM10 ADAM9 ADCY3 ADCY5 ADD1 ADD3 ADGRF1 ADGRF5 ADGRG6 ADH1C ADH5 ADK ADSS2 AFDN AFMID AGA AGL AGRN AHCY AHCYL1 AHNAK AHSA1 AIDA AIF1L AK1 AKAP12 AKAP7 AKR1A1 AKR1B1 AKR1C1 AKR1C3 AKR7A2 AKR7A3 AKR7L AKT1 ALAD ALB ALDH1A1 ALDH1A3 ALDH1L1 ALDH2 ALDH3B1 ALDH7A1 ALDH8A1 ALDH9A1 ALDOA ALDOB ALDOC ALOX15B ALPI ALPL AMBP ANGPTL2 ANKFY1 ANO6 ANO7 ANPEP ANXA1 ANXA11 ANXA13 ANXA2 ANXA3 ANXA4 ANXA5 ANXA6 ANXA7 ANXA8 ANXA9 AOC3 AOX1 AP1B1 AP1G1 AP1M2 AP1S1 AP2A1 AP2A2 AP2B1 AP2M1 AP2S1 APCS APEH APOA1 APOB APOD APOE APPL1 APPL2 APRT AQP1 AQP2 AQP7 ARF3 ARF4 ARF5 ARF6 ARG1 ARHGAP1 ARHGAP10 ARHGAP12 ARHGAP18 ARHGAP27 ARHGAP29 ARHGDIA ARHGDIB ARHGEF10L ARL1 ARL13B ARL15 ARL3 ARL6 ARL8B ARMC9 ARPC1A ARPC1B ARPC2 ARPC3 ARPC4 ARPC5 ARPC5L ARRB1 ARRDC1 ASAH1 ASAP2 ASL ASPA ASPRV1 ASRGL1 ASS1 ATIC ATP11A ATP12A ATP1A1 ATP1B1 ATP6AP1 ATP6AP2 ATP6V0A1 ATP6V0A4 ATP6V0C ATP6V0D1 ATP6V0D2 ATP6V1A ATP6V1B1 ATP6V1B2 ATP6V1C1 ATP6V1C2 ATP6V1D ATP6V1E1 ATP6V1F ATP6V1G1 ATP6V1G3 ATP6V1H ATP8A1 ATP8B1 ATP9A ATRN ATXN10 AZGP1 AZU1 B2M B4GALT5 B9D1 BACE2 BAG5 BAIAP2 BAIAP2L1 BANF1 BASP1 BAX BBOX1 BBS1 BBS5 BCAM BCAS1 BCR BDH2 BDKRB2 BGN BHMT BHMT2 BICDL2 BID BIN1 BIN3 BKGD BLMH BLNK BLVRA BLVRB BNIPL BOLA2 BPGM BPIFA1 BPIFB1 BPNT1 BRK1 BROX BSG BST1 BST2 BZW2 C11orf52 C12orf57 C1orf116 C1orf21 C2orf15 C3 C4A C4BPA C6orf132 CA12 CA2 CA4 CAB39 CAB39L CACNA2D1 CACNA2D2 CALB1 CALM1 CALML5 CALR CAMK2D CAMP CAND1 CANX CAP1 CAPG CAPN1 CAPN2 CAPN5 CAPN6 CAPN7 CAPNS1 CAPS CAPZA1 CAPZA2 CAPZB CARMIL1 CASP14 CASP6 CAST CAT CAVIN2 CBR1 CC2D1A CC2D1B CCDC142 CCDC198 CCDC6 CCM2 CCNY CCNYL1 CCT2 CCT3 CCT4 CCT5 CCT6A CCT7 CCT8 CD14 CD151 CD177 CD2AP CD47 CD55 CD58 CD59 CD63 CD81 CD82 CD9 CDA CDC37 CDC42 CDC42BPA CDC42BPB CDC50A CDC50B CDH1 CDHR2 CDHR5 CDK16 CEACAM1 CEACAM5 CEL CEMIP2 CEP104 CFAP20 CFL1 CFL2 CGN CHMP1A CHMP1B CHMP2A CHMP2B CHMP4A CHMP4B CHMP4C CHMP5 CHMP6 CIAPIN1 CIB1 CILK1 CKAP5 CKB CLDN1 CLDN10 CLDN14 CLDN19 CLDN2 CLDN23 CLDN3 CLDN4 CLDN7 CLDN8 CLIC1 CLIC3 CLIC4 CLIC6 CLRN3 CLTC CLTRN CLU CMBL CMIP CMPK1 CNDP2 CNKSR1 CNN3 CNOT12 CNP COASY COBL COBLL1 COL15A1 COL4A2 COL6A1 COMT COPG1 COPS3 CORO1B COTL1 CP CPM CPN2 CPNE1 CPNE2 CPNE3 CPNE4 CPNE5 CPNE8 CPPED1 CPQ CPTP CPVL CR1 CRABP1 CRABP2 CRB2 CRB3 CRCT1 CRIP1 CRIP2 CRK CRKL CRYAB CRYL1 CRYM CRYZ CSE1L CSK CSNK1A1 CSNK1G1 CSNK1G2 CSNK1G3 CSPP1 CSRP1 CST1 CST3 CSTA CSTB CTDSP1 CTDSP2 CTDSPL CTNNA1 CTPS1 CTSA CTSB CTSC CTSD CTSG CTSZ CTTN CUBN CUL1 CUL2 CUL3 CUL4A CUL5 CUTA CYB561 CYB5A CYBB CYBRD1 CYFIP1 CYFIP2 CYP4A11 CYRIA CYRIB CYS1 CYSRT1 CYSTM1 CZIB DAAM1 DAB1 DAB2 DAZAP2 DBI DBNL DCD DCPH1 DCTN2 DCUN1D1 DCXR DDAH1 DDAH2 DDB1 DDC DDT DDX1 DDX3X DEFA1 DENND2D DENR DEPTOR DHX30 DIAPH1 DIP2A DIP2B DIP2C DIRAS2 DLGAP4 DMBT1 DMXL1 DNAJA1 DNAJA2 DNAJA4 DNAJB1 DNAJB2 DNAJB6 DNAJC13 DNAJC5 DNAJC7 DNASE1L1 DNM2 DNPH1 DOCK1 DOCK10 DOCK5 DOCK8 DOCK9 DOP1B DPEP1 DPP3 DPP4 DPT DPYS DSC1 DSG1 DSP DSTN DUSP23 DUSP3 DYNC1H1 DYNC1I2 DYNC2H1 DYNLL1 DYNLL2 DYNLRB1 DYNLT1 DYNLT3 DYRK2 EDF1 EEF1A1 EEF1A2 EEF2 EFEMP1 EFHD1 EFHD2 EFNB1 EFR3A EGF EHD1 EHD3 EHD4 EIF1 EIF1AX EIF1B EIF4A1 EIF4A2 EIF4H EIF5 EIF5A EIF6 ELANE ELMO3 ELOB ELOC EML2 ENAH ENO1 ENOPH1 ENPEP ENPP3 ENPP6 ENTPD2 ENTPD3 ENTPD8 EPB41L1 EPCAM EPHX2 EPN1 EPPK1 EPS15L1 EPS8 EPS8L1 EPS8L2 EPX ESAM ESD ETF1 EVPL EXOC1 EXOC2 EXOC3 EXOC4 EXOC5 EXOC6 EXOC6B EXOC7 EXOC8 EZR F11R FABP1 FABP3 FABP5 FAH FAM151A FAM168A FAM168B FAM177A1 FASN FAT4 FBP1 FBXL20 FBXO17 FCGBP FDPS FERMT1 FERMT2 FGA FGB FGD3 FGG FIS1 FKBP1A FKBP2 FKBP4 FLG FLG2 FLNB FLOT1 FLOT2 FLVCR2 FN1 FN3K FN3KRP FNBP1L FOLH1 FOLR1 FREM2 FRK FRY FRYL FTCD FTH1 FTL FXYD2 G6PD GAA GABARAPL1 GABARAPL2 GALE GALK1 GALM GALNS GAMT GAN GANAB GAPDH GART GBE1 GBP1 GBP2 GCA GCLC GCN1 GDA GDI1 GDI2 GDPD3 GET3 GFOD2 GFPT1 GFUS GGACT GGCT GGH GGT1 GIPC1 GIPC2 GK3 GLB1 GLIPR2 GLO1 GLOD4 GLRX GLRX3 GLTP GLUL GMDS GMFB GMPPA GMPPB GMPR2 GNA11 GNA13 GNA14 GNA15 GNAI1 GNAI2 GNAI3 GNAQ GNAS GNAZ GNB1 GNB2 GNB4 GNG12 GNG5 GNG7 GNPDA1 GNPNAT1 GOLGA7 GOLPH3 GOT1 GPD1 GPD1L GPI GPM6A GPNMB GPRC5A GPRC5B GPRC5C GPT GPX1 GPX4 GRB14 GRB2 GRB7 GRHPR GRK6 GRTP1 GSK3A GSK3B GSN GSPT2 GSR GSS GSTA1 GSTM1 GSTM2 GSTM3 GSTO1 GSTP1 GSTT1 GSTT2 GUSB H1-0 H1-10 H1-2 H1-5 H2AX H3C15 H4C1 HAAO HAGH HARS1 HBA1 HBB HBD HDAC11 HDHD2 HEATR5A HEBP1 HEBP2 HEXA HGD HGS HINT1 HINT3 HIP1R HLA-C HLA-DMA HLA-DMB HLA-DRA HLA-DRB1 HMGB1 HMGCS1 HMGN2 HNMT HOMER1 HOMER2 HOOK3 HP HPCAL1 HPCAL4 HPD HPGD HPN HPRT1 HRAS HRNR HSP90AA1 HSP90AB1 HSP90B1 HSPA1A HSPA2 HSPA4 HSPA8 HSPB1 HSPG2 HSPH1 HTATIP2 HUWE1 IAH1 IDE IDH1 IFT172 IFT20 IFT25 IFT27 IFT46 IFT56 IGF2R IGFBP7 IGSF8 IL1RN ILK IMPA1 IMPA2 INPP4A INPP4B INPP5A INPP5E IPO5 IPO7 IQGAP1 IQGAP2 IQSEC1 IQSEC2 ISG15 ISOC1 ITCH ITGA1 ITGA3 ITGAV ITGB1 ITGB1BP1 ITGB2 ITIH4 ITM2B ITPA ITPR2 IVL JCHAIN JMJD7 JUP KALRN KCNJ1 KCNK13 KCTD12 KCTD3 KDELR2 KEAP1 KHK KIAA0513 KIAA0825 KIAA1549 KIF12 KIF13B KIF3A KIF3B KIF5B KIF5C KIFAP3 KL KLC2 KLC4 KLHL22 KLHL8 KLK3 KNG1 KPLCE KPNA6 KPNB1 KPRP KRAS KRIT1 KRT1 KRT10 KRT13 KRT14 KRT16 KRT17 KRT18 KRT19 KRT2 KRT27 KRT3 KRT31 KRT33B KRT34 KRT4 KRT5 KRT6A KRT6B KRT6C KRT7 KRT71 KRT73 KRT77 KRT78 KRT8 KRT80 KRT81 KRT83 KRT84 KRT85 KRT9 KYAT3 KYNU LAMP1 LAMP2 LAMTOR1 LAMTOR2 LAMTOR3 LAMTOR4 LANCL1 LANCL2 LAP3 LASP1 LCK LCN2 LCP1 LDHA LDHB LGALS1 LGALS2 LGALS3 LGALS3BP LGALS4 LGALS7 LGALS8 LHFPL2 LHPP LIMA1 LIMS1 LIN7C LITAF LMAN2 LMNA LMTK2 LPCAT2 LPP LRATD2 LRBA LRP1 LRP2 LRRC47 LRRC57 LRRK2 LRSAM1 LSS LTA4H LTBP2 LTF LXN LY6D LYN LYPLA1 LYPLA2 LYPLAL1 LYZ LZTFL1 MACC1 MAGI1 MAN1A1 MAN2B1 MAP1LC3B MAP2K1 MAP2K2 MAP2K3 MAPK1 MAPK14 MAPK3 MAPRE1 MARCKS MARCKSL1 MARK2 MASP2 MAT2A MAT2B MBLAC2 MBP MCF2L2 MCTS1 MDH1 MDK MEAK7 MEGF8 MELTF MEMO1 MFGE8 MGAM MGLL MGRN1 MGST1 MICALL1 MIEN1 MIF MINDY1 MINK1 MIPOL1 MISP MITD1 MLF2 MLPH MME MMRN2 MOB1B MON2 MPDZ MPI MPO MPST MRAS MROH1 MSN MSRA MTAP MTHFD1 MTM1 MTMR12 MTMR2 MTOR MTPN MTURN MTUS1 MTUS2 MUC1 MUC13 MUC5B MUC6 MVB12A MVB12B MVP MXRA8 MYH14 MYH9 MYL12A MYL6 MYO1B MYO1C MYO1D MYO1E MYO5A MYO5B MYO6 MYO9B MYOF NAAA NAALAD2 NAGK NAGLU NAMPT NAP1L1 NAP1L4 NAPA NAPG NAPRT NAPSA NARS1 NAXD NAXE NBEAL2 NCCRP1 NCK2 NCKAP1 NCS1 NCSTN NDRG1 NDRG2 NEDD4L NEDD8 NF1 NF2 NHERF1 NHERF2 NHSL3 NIBAN1 NIBAN2 NID1 NIT1 NIT2 NKIRAS2 NME1 NME2 NPC1L1 NPEPPS NPHP3 NQO1 NRAS NSF NSFL1C NT5C NT5C2 NT5E NTPCR NUBP2 NUDT2 NUDT5 NUTF2 OARD1 OLA1 OLFM4 OSBP OSBPL9 OSTF1 OTUB1 OTUD7B OXSR1 P4HB PABPC1 PACS1 PACSIN2 PACSIN3 PADI2 PADI3 PAFAH1B1 PAFAH1B2 PAFAH1B3 PAG1 PAICS PAK4 PAK6 PALS1 PAPPA2 PARD6B PARK7 PARVA PATJ PBDC1 PBLD PCBD1 PCBP1 PCBP2 PCK1 PCMT1 PCNX4 PCTP PCYOX1 PCYT2 PDCD10 PDCD5 PDCD6 PDCD6IP PDE10A PDE8A PDE8B PDE9A PDIA3 PDLIM1 PDLIM5 PDXK PDZD11 PDZK1 PDZK1IP1 PEA15 PEBP1 PEF1 PEPD PFDN2 PFKL PFKP PFN1 PFN2 PGAM1 PGAP6 PGCKA1 PGD PGK1 PGLS PGLYRP1 PGM1 PGM2 PGM3 PHACTR2 PHACTR4 PHGDH PHLDA3 PHPT1 PI4KA PICALM PIGR PIK3C2G PIN1 PIN4 PIP PIP4K2A PIP4K2C PIP5K1C PITHD1 PITPNA PITPNB PKD1 PKD2 PKHD1 PKLR PKM PKN2 PKP1 PKP3 PLA2G2A PLAU PLCB1 PLCB3 PLCB4 PLCD1 PLCD3 PLCG2 PLEC PLEKHA1 PLEKHB2 PLEKHF1 PLEKHF2 PLEKHJ1 PLIN3 PLLP PLP2 PLPBP PLPP1 PLPPR1 PLS1 PLS3 PLSCR1 PLSCR3 PLSCR4 PLXNB2 PMM2 PMVK PNKD PNP PNPO PODXL POF1B POLR2H POR PPA1 PPCS PPIA PPIB PPIH PPIL1 PPIL3 PPL PPM1A PPME1 PPP1CA PPP1CB PPP1CC PPP1R11 PPP1R12A PPP1R13L PPP1R7 PPP2CB PPP2R1A PPP2R2A PPP2R5C PPP3CA PPT1 PRCP PRDX1 PRDX2 PRDX5 PRDX6 PREP PRG2 PRKAB1 PRKACA PRKACB PRKAG1 PRKAR1A PRKAR2A PRKCA PRKCD PRKCE PRKCH PRKCI PRKCQ PRKCZ PRNP PROCR PROM1 PROM2 PROZ PRPS2 PRR15 PRR15L PRSS8 PRTN3 PRXL2B PSAP PSAT1 PSCA PSEN1 PSENEN PSKH1 PSMA1 PSMA2 PSMA3 PSMA4 PSMA5 PSMA6 PSMA7 PSMB1 PSMB2 PSMB3 PSMB4 PSMB5 PSMB6 PSMB7 PSMB8 PSMC1 PSMD1 PSMD10 PSMD11 PSMD12 PSMD13 PSMD14 PSMD2 PSMD3 PSMD5 PSMD6 PSMD8 PSMD9 PSME1 PSME2 PSMG3 PTER PTGES3 PTGFRN PTGR1 PTGR2 PTP4A1 PTP4A2 PTPA PTPN11 PTPN13 PTPN21 PTPN23 PTPN6 PTPRJ PTPRO PTRHD1 PTTG1IP PUDP PVALB PYGB PYGL QDPR QNG1 QPRT QSOX1 RAB10 RAB11A RAB11B RAB11FIP1 RAB11FIP2 RAB11FIP5 RAB12 RAB13 RAB14 RAB17 RAB18 RAB19 RAB1A RAB1B RAB20 RAB21 RAB22A RAB23 RAB25 RAB27A RAB27B RAB28 RAB29 RAB2A RAB32 RAB34 RAB35 RAB36 RAB3B RAB3D RAB43 RAB4B RAB5A RAB5B RAB5C RAB6A RAB6B RAB7A RAB8A RAB8B RAB9A RABIF RAC1 RAC2 RAD23A RAD23B RALA RALB RALBP1 RALGAPA2 RALGAPB RAN RANBP1 RAP1A RAP1B RAP1GAP RAP1GDS1 RAP2A RAP2B RAP2C RAPGEF3 RAPGEFL1 RASA1 RASA2 RASAL1 RASSF5 RBBP9 RBKS RBP5 RBX1 RDH14 RDX REEP5 RENBP REPS2 RETN RFFL RFTN1 RGS19 RHCG RHEB RHOA RHOB RHOBTB3 RHOC RHOD RHOF RHOG RHOQ RHOU RHPN2 RIC8A RIDA RIPK4 RIPOR1 RNASE2 RNASE7 RNH1 RNPEP ROCK1 ROGDI RP2 RPA3 RPE RPIA RPL22 RPL23 RPL26 RPL30 RPL38 RPS12 RPS15A RPS16 RPS19 RPS20 RPS27A RPS3 RPS6KA1 RPS7 RPSA RRAS RRAS2 RSPRY1 RSU1 RTCB RTRAF RUVBL1 S100A1 S100A10 S100A11 S100A13 S100A14 S100A16 S100A2 S100A4 S100A6 S100A7 S100A8 S100A9 S100P SAR1A SAT2 SBDS SBSN SCAMP2 SCARB1 SCARB2 SCFD1 SCIN SCPEP1 SCRN1 SCRN2 SDC4 SDCBP SDCBP2 SDR9C7 SDSL SEC14L2 SEC23B SEC24C SELENBP1 SEMA3C SEMA5A SEMG1 SEMG2 SEPTIN7 SEPTIN8 SEPTIN9 SERF2 SERINC1 SERINC2 SERINC5 SERPINA1 SERPINA3 SERPINA4 SERPINA5 SERPINA7 SERPINB1 SERPINB12 SERPINB3 SERPINB4 SERPINB5 SERPINB6 SERPING1 SF3B6 SFN SFT2D2 SH2D4A SH3BGRL SH3BGRL2 SH3BGRL3 SH3BP4 SH3GL1 SH3GL2 SH3GLB2 SH3KBP1 SH3TC2 SH3YL1 SHANK2 SHANK3 SHISA4 SHKBP1 SHMT1 SHPK SIRPA SKP1 SLC11A2 SLC12A1 SLC12A3 SLC13A2 SLC13A3 SLC15A2 SLC16A4 SLC1A1 SLC1A5 SLC22A11 SLC22A12 SLC22A13 SLC22A2 SLC22A4 SLC22A5 SLC22A6 SLC22A8 SLC23A1 SLC26A1 SLC26A2 SLC26A4 SLC27A2 SLC2A2 SLC2A5 SLC2A9 SLC31A1 SLC35F6 SLC36A1 SLC36A2 SLC3A1 SLC3A2 SLC44A1 SLC44A2 SLC44A4 SLC46A1 SLC47A1 SLC4A1 SLC4A4 SLC52A3 SLC5A1 SLC5A10 SLC5A11 SLC5A12 SLC5A2 SLC5A8 SLC5A9 SLC6A13 SLC6A19 SLC7A8 SLC9A3 SLCO4C1 SLK SMAD3 SMAD5 SMIM24 SMO SMPDL3B SMS SMURF1 SNAP23 SNAP29 SNCG SND1 SNF8 SNRPD3 SNX12 SNX17 SNX18 SNX2 SNX3 SNX33 SNX5 SNX6 SNX9 SOD1 SOD3 SORD SORL1 SPAG1 SPAG9 SPAST SPINT1 SPR SPRR1A SPRR3 SPTAN1 SPTBN1 SQSTM1 SRC SRGAP2 SRGAP3 SRI SRP14 SRP9 SSH3 ST13 STAMBP STAP2 STARD10 STAT1 STAT3 STEAP4 STIP1 STK10 STK11 STK24 STK25 STK26 STK38 STK39 STK4 STOM STRADB STUB1 STUM STX11 STX2 STX3 STX7 STXBP1 STXBP2 STXBP3 STXBP4 STXBP6 STYK1 SUCNR1 SULT1A1 SULT1C2 SUMO2 SUSD2 SVIP SWAP70 SYK SYNGR2 SYPL1 SYT1 SYT7 SYTL1 SYTL2 SYTL4 SYTL5 TACC2 TACSTD2 TAGLN2 TALDO1 TAOK1 TAOK2 TAOK3 TARS1 TAX1BP3 TBC1D10A TBC1D24 TBCA TBCB TC2N TCP1 TES TF TFG TGM1 TGM2 TGM3 TGM4 THAP4 THBS1 THY1 TIGAR TJP1 TJP2 TJP3 TKFC TKT TLN1 TLR5 TMA7 TMBIM1 TMCO1 TMEM192 TMEM213 TMEM47 TMEM52B TMEM63A TMEM67 TMPRSS11B TMPRSS11D TMPRSS2 TNFAIP2 TNPO1 TNXB TOGARAM1 TOLLIP TOM1 TOM1L1 TOM1L2 TOMM34 TP53I3 TPD52 TPI1 TPM3 TPM4 TPMT TPP1 TPRN TPT1 TRAF7 TRAPPC2 TRAPPC2L TRAPPC6B TREH TRIM16 TRIM25 TRIM47 TRIOBP TRIP10 TRMT112 TRPM7 TRPV5 TRPV6 TSG101 TSN TSPAN1 TSPAN14 TSPAN15 TSPAN3 TSPAN33 TSPAN4 TSPAN6 TSPAN7 TSPAN8 TSTD1 TTC7B TTN TTYH3 TUBA1A TUBA1B TUBA4A TUBB TUBB2B TUBB4B TWF1 TWF2 TXN TXNDC17 TXNIP TXNL1 TXNRD1 TYK2 TYMP UACA UAP1 UAP1L1 UBA1 UBA6 UBE2D2 UBE2K UBE2L3 UBE2L6 UBE2M UBE2N UBE2V1 UBE2V2 UBE2Z UBL3 UBL5 UBTD1 UBTD2 UBXN6 UCHL1 UCHL3 UEVLD UFC1 UGDH UGP2 UGT1A7 ULK3 UMOD UMPS UNC13B UNC13D UNC45A UNC5CL UNC93A UPK1A UPK1B UPK2 UPK3A UPK3BL1 UROD USP12 USP14 USP32 USP5 USP6NL USP8 USP9X VAMP2 VAMP3 VAMP5 VAMP8 VASN VASP VAT1 VAV3 VCL VCP VDAC1 VILL VIM VMO1 VNN1 VPS13C VPS16 VPS25 VPS26A VPS28 VPS29 VPS35 VPS36 VPS37A VPS37B VPS37C VPS37D VPS4A VPS4B VPS51 VPS52 VPS9D1 VTA1 VTCN1 VTN VWA5A WARS1 WASF2 WASHC1 WASL WBP2 WDR1 WDR37 WDR48 WIPF2 WWP1 WWP2 XPNPEP1 XPNPEP2 XPO1 XPO7 YAP1 YES1 YKT6 YWHAB YWHAE YWHAG YWHAH YWHAQ YWHAZ ZC3HAV1 ZDHHC1 ZFYVE19 ZG16B ZNF185 ZNRF2
